Paper: PMC12666064
Gene lists read by software from the paper's tables and supplementary files (Rummagene). Names were converted to human gene symbols, whatever the organism studied; row order is not kept.

Column: main.nxml-Table_1-Gene_Name
Genes (5): CYTH1, TOP2A, HDAC6, ACKR3, PRSS23
